Paper: PMC4937338
Gene lists read by software from the paper's tables and supplementary files (Rummagene). Names were converted to human gene symbols, whatever the organism studied; row order is not kept.

Column: supp_gkw486_nar-00602-z-2016-File013.xlsx-Sheet1-Photoreceptor
Caption: SUPPLEMENTARY DATA
Genes (56): ADRB1, PDE6B, PDE6H, PDE6G, UNC119, REEP6, IMPG2, NRL, EYS, GRK1, RP1, RCVRN, CLTB, RS1, CNGB3, ARR3, GNGT2, KCNV2, GNAT1, CNGA3, RLBP1, SLC24A1, CABP5, GUCA1B, TULP1, DGKD, CNGB1, PDE6C, CABP4, AIPL1, RPGRIP1, CASP7, GNAT2, OLFM1, OPN1MW, ELOVL4, OPN1LW, NR2E3, RP1L1, PDE6A, FAM161A, GNB1, PLPP2, RHO, IMPG1, SAG, CACNA1F, CRX, AMPD2, RGS9, OSGEP, OPN1SW, GUCA1A, PRPH2, ABCA4, ROM1

Column: supp_gkw486_nar-00602-z-2016-File013.xlsx-Sheet1-RPE
Caption: SUPPLEMENTARY DATA
Genes (27): COL8A1, MYRIP, NTN4, PRDM16, ADTRP, CXCL8, ITGB8, LGI1, FYB2, CLIC6, BEST1, KCNJ13, VASN, KCNS3, SLC26A4, SLC16A12, RWDD3, SLC26A7, GPNMB, PLA2G7, COL8A2, SLC6A13, SMOC2, PLD5, CLTRN, LRP8, SLCO1C1

Column: supp_gkw486_nar-00602-z-2016-File013.xlsx-Sheet1-Retnet
Caption: SUPPLEMENTARY DATA
Genes (216): ADGRA3, PHYH, IFT140, LZTFL1, RP2, PEX7, RDH11, NRL, TSPAN12, CDHR1, CNGA1, WFS1, MAK, TIMP3, AIPL1, ATXN7, DHDDS, OPN1MW, OTX2, SLC7A14, RLBP1, RAX2, OPN1SW, RP1, CFAP410, SLC24A1, FAM161A, GDF6, SDCCAG8, CHM, GPR179, MVK, ALMS1, CYP4V2, MYO7A, RDH5, WHRN, GRK1, BBS7, RP9, BBIP1, SEMA4A, GNAT2, OPA3, NR2F1, RGS9BP, CNGA3, UNC119, CDH3, LCA5, USH1C, KIF11, IQCB1, PCYT1A, PRPH2, PROM1, PGK1, ABCC6, ACBD5, SNRNP200, ADAMTS18, CFAP418, NDP, TTLL5, NR2E3, RGR, RB1, LRP5, EMC1, PRPF8, PRCD, CLN3, BBS5, CA4, CACNA1F, KIZ, OAT, CNGB3, KIAA1549, TREX1, CRB1, GUCY2D, IFT27, TIMM8A, RPE65, TMEM237, VCAN, RAB28, TUB, RP1L1, LRAT, BBS10, FSCN2, PANK2, OFD1, CLRN1, RD3, GNPTG, NPHP4, NEK2, OPA1, PRPF4, ADAM9, TEAD1, INPP5E, COL9A1, IMPG1, PLA2G5, USH1G, TTPA, BBS9, CERKL, GNAT1, CACNA2D4, TOPORS, HMCN1, TULP1, WDPCP, NPHP1, DMD, AHI1, CNNM4, NPHP3, BEST1, DTHD1, RHO, KCNV2, NMNAT1, ROM1, CNGB1, PCDH15, PDZD7, RGS9, RIMS1, BBS2, PEX2, MFN2, IMPDH1, IMPG2, FZD4, ARL2BP, ADGRV1, CIB2, RDH12, ITM2B, EFEMP1, PRPF31, CDH23, RPGRIP1L, PDE6B, CFH, GUCA1B, SAG, BBS1, FLVCR1, RS1, PEX1, MKKS, CEP164, C1QTNF5, PRPF6, SPATA7, MTTP, KLHL7, PDE6G, GUCA1A, JAG1, HARS1, ELOVL4, OPN1LW, MTRFR, TMEM126A, CAPN5, TTC8, HK1, MKS1, BBS4, KCNJ13, ZNF513, PCARE, CC2D2A, ARL6, INVS, TRPM1, BBS12, ABCA4, COL2A1, LRIT3, PRPF3, RBP3, MFRP, COL11A1, PDE6H, MT-ATP6, EYS, NYX, GRM6, USH2A, DHX38, CRX, MERTK, RPGR, PDE6C, IDH3B, RPGRIP1, ABHD12, PAX2, RBP4, PDE6A, ZNF423, CSPP1, TRIM32, PITPNM3, CABP4, CEP290, WDR19

Column: supp_gkw486_nar-00602-z-2016-File017.xlsx-Guilty_by_association_photorece-ENSEMBL
Caption: SUPPLEMENTARY DATA
Genes (236): CNKSR2, PCNA, RNF170, KRI1, FABP12, KCTD15, CC2D2A, EMC1, KDM5B, DHX16, DUSP10, PCBD2, MARCHF1, MPP4, CERKL, DNAAF4, OSBP2, ZDHHC5, ZNRF1, C10orf95, CAMSAP1, DMD, SCAMP5, MFGE8, BTD, RABL3, PDC, ARID3B, PAIP2B, PHLPP2, CEP112, TMEM138, KREMEN2, SHROOM3, YBX1, RHOT2, PTPRU, NPHP1, DDB1, KCNB1, KIF9, PTH2R, SERF1B, R3HCC1, RASSF2, CDHR1, FASTKD5, IFT22, SLC9A1, PAQR4, PPIL6, SGTA, USP10, ASB8, SLC40A1, ZNF875, CROT, LARGE2, PSD, CPLX4, PLS1, MECR, TLCD5, RMC1, MLF1, CSKMT, RDH12, ADD1, LZTS1, NRG4, CRB2, DHDDS, LMOD1, TIGD2, DPYSL3, PFKFB2, KIAA1549, FAIM, TTLL5, CFAP221, MAK, SEMA3A, STIM2, ACP5, NTM, PROM1, CABLES1, RGS9BP, SLC17A7, CPT1A, TRAK1, LENG8, PPARGC1B, IGSF9, THBS4, RASGRF2, SEMA7A, MTFR1, FRMD4B, MAP1B, ARHGAP39, PLEKHB1, TMEM86A, TBC1D24, DDC, IQGAP2, NT5E, ARL3, HSPA4, FSCN2, MCUR1, ADIPOR1, CNGA1, MAP4K1, PTPN13, SV2B, DGCR6, ABCG4, AKAP1, SSX2IP, KCNJ14, FHOD3, GPR160, HEG1, SLC44A1, GNAT1, PLAGL2, ABHD17B, ANO2, LAPTM4B, GRIPAP1, TP53BP2, SAMD7, BBS9, TECPR2, EGFLAM, SLC2A11, ELOVL2, PDE4DIP, CASZ1, LRIT2, DIAPH1, CDH12, ABCG1, CITED2, TDRD7, DNALI1, GSKIP, MTA2, XYLT1, MAOA, KIFC3, CASQ1, VOPP1, STK17A, IDE, HS3ST3B1, CFAP65, LGALSL, ICMT, RS1, UBE2Q2, GRK1, LBHD1, PIH1D2, MGAT1, CUEDC1, INSM2, CFAP263, TFPI2, BBOF1, PCARE, PEX14, UBE2QL1, FBXO22, PASK, HMGN1, MEF2C, AGPAT3, C4orf46, HCN1, WLS, LIMA1, SYNE2, C2CD2L, IMPDH1, SHROOM2, BBS5, THRB, YPEL2, ABHD17C, EZH1, LBH, EXOC6, PIWIL1, SH2D4A, ESRRB, PITPNM1, WDR31, TADA2B, LRRC39, MYO3B, TMEM108, CLUL1, MEIS1, EPB41, GNG12, ZBTB24, SCAPER, WDR20, WDTC1, CADM2, OLFML2A, THSD7B, VIPR1, GALNT2, EPS8, TMEM237, DISC1, FSD1L, LZTS3, TEX261, TAOK3, SRL, SGIP1, PPEF2, DIMT1, DPP3, UBR2, ZNF844, ARFGEF1, BBS12, CDR2, PCDH15, CFAP46, PPP3R1

Column: supp_gkw486_nar-00602-z-2016-File017.xlsx-Guilty_by_association_photorece-HGNC
Caption: SUPPLEMENTARY DATA
Genes (235): EMC1, GSKIP, AKAP1, ANO2, TMEM86A, LMOD1, DHX16, MAOA, SHROOM3, MLF1, PROM1, ADD1, LRIT2, PTH2R, DDB1, ZBTB24, TEX261, ABHD17C, PLAGL2, DMD, WDR20, PASK, PPEF2, MARCHF1, ABHD17B, BBOF1, ACP5, UBR2, WLS, LARGE2, SLC40A1, XYLT1, CERKL, PIWIL1, ARID3B, SV2B, DPYSL3, CFAP263, RNF170, MECR, MPP4, THRB, EPB41, SEMA3A, CDH12, CPLX4, SCAMP5, DGCR6, AGPAT3, MAP1B, INSM2, FHOD3, PHLPP2, CNGA1, DISC1, SEMA7A, RS1, LIMA1, PCBD2, PPARGC1B, DIMT1, KCTD15, GNG12, CPT1A, SERF1B, GNAT1, GALNT2, LBH, CNKSR2, IGSF9, MEIS1, SLC17A7, KIAA1549, PDC, CC2D2A, ZNF875, EPS8, ASB8, RMC1, CUEDC1, PCARE, STIM2, PLEKHB1, IMPDH1, LAPTM4B, MAK, CDR2, WDTC1, ABCG1, PPP3R1, LENG8, DIAPH1, THSD7B, GRIPAP1, ABCG4, NPHP1, SSX2IP, ARFGEF1, DPP3, CITED2, ARHGAP39, DDC, YPEL2, TP53BP2, PFKFB2, FRMD4B, ELOVL2, FSD1L, SLC2A11, ZNF844, KIFC3, STK17A, EGFLAM, LRRC39, SYNE3, UBE2QL1, BBS5, PTPN13, PAIP2B, ESRRB, SRL, EXOC6, EZH1, ICMT, UBE2Q2, PCNA, CADM2, TMEM138, SLC44A1, DNALI1, PITPNM1, RBP3, RDH12, KIF9, TAOK3, MAP4K1, TADA2B, KDM5B, TMEM108, CABLES1, KCNJ14, CEP112, CFAP65, NRG4, PIH1D2, VOPP1, FASTKD5, CSKMT, YBX1, THBS4, CRB2, TRAK1, CDHR1, TMEM237, RABL3, SAMD7, FAIM, HEG1, TDRD7, LZTS1, PPIL6, ADIPOR1, FABP12, CFAP46, LGALSL, RASGRF2, PCDH15, PAQR4, OLFML2A, CLUL1, CAMSAP1, BBS12, HCN1, ARL3, TTLL5, MTA2, C2CD2L, PSD, IDE, MFGE8, VIPR1, TIGD2, RGS9BP, MCUR1, CROT, C10orf95, SGIP1, R3HCC1, KCNB1, BBS9, OSBP2, MTFR1, CASQ1, PDE4DIP, ZNRF1, GPR160, PEX14, BTD, HSPA4, FBXO22, MEF2C, DHDDS, MGAT1, HS3ST3B1, C4orf46, FSCN2, WDR31, TLCD5, SLC9A1, PTPRU, KREMEN2, TBC1D24, RHOT2, IFT22, RASSF2, TECPR2, CASZ1, NT5E, KRI1, ZDHHC5, NTM, DNAAF4, SYNE2, SGTA, LZTS3, DUSP10, MYO3B, PLS1, TFPI2, SHROOM2, SH2D4A, IQGAP2, SCAPER, USP10, HMGN1

Column: supp_gkw486_nar-00602-z-2016-File017.xlsx-Sheet1-MARCH1; supp_gkw486_nar-00602-z-2016-File017.xlsx-Sheet2-MARCH1; supp_gkw486_nar-00602-z-2016-File017.xlsx-Sheet3-MARCH1
Caption: SUPPLEMENTARY DATA
Genes (219): IMPG2, DHX16, GNB1, EZH1, YPEL2, LZTS3, PITPNM1, WDR31, ARHGAP39, DHDDS, REEP6, CLUL1, GRIPAP1, PASK, EPB41, YBX1, XYLT1, ZBTB24, TFPI2, CPT1A, CUEDC1, PAQR4, RP1L1, EPS8, UNC119, TMEM86A, SHROOM3, CFAP65, ANO2, CASZ1, RNF170, CFAP46, LMOD1, CITED2, UBE2Q2, BTD, CEP112, MEF2C, RDH12, HSPA4, LARGE2, DDB1, DNALI1, KIFC3, PTPN13, GALNT2, R3HCC1, VIPR1, SEMA3A, ASB8, IGSF9, EXOC6, MYO3B, KIF9, NRL, IFT22, DPYSL3, KIAA1549, KCTD15, TAOK3, KRI1, SAMD7, FAM161A, KCNV2, GPR160, MLF1, PCARE, SH2D4A, RHOT2, PDE6B, LGALSL, TMEM237, OSBP2, PPARGC1B, MEIS1, BBS5, ICMT, HCN1, FHOD3, SLC40A1, ARFGEF1, SLC2A11, ZDHHC5, NR2E3, PLS1, GSKIP, SHROOM2, NT5E, DIAPH1, FRMD4B, KCNB1, RASGRF2, LAPTM4B, USP10, CC2D2A, SEMA7A, SLC9A1, GNG12, SCAPER, PAIP2B, SGTA, BBS12, DDC, CROT, SLC44A1, TECPR2, CDHR1, BBOF1, IMPDH1, NPHP1, CASQ1, RMC1, CADM2, CDH12, ESRRB, TRAK1, TADA2B, TIGD2, DUSP10, IMPG1, MPP4, PROM1, PDC, CDR2, C2CD2L, ARL3, PCNA, PDE6A, CERKL, CAMSAP1, ABHD17B, ABCG4, DISC1, AIPL1, DIMT1, CABP4, CFAP263, EYS, MAK, PTH2R, SV2B, PLEKHB1, PHLPP2, LRRC39, ABHD17C, MGAT1, KDM5B, SLC17A7, C4orf46, GNAT1, CNKSR2, IQGAP2, WDR20, TTLL5, PDE6C, ADIPOR1, STIM2, SYNE2, CRB2, THRB, MTA2, TMEM108, PPEF2, ABCG1, RPGRIP1, THSD7B, SLC24A1, CABLES1, PFKFB2, RBP3, PIWIL1, TMEM138, PCBD2, GUCA1A, ARID3B, RHO, BBS9, SGIP1, MFGE8, ELOVL2, PIH1D2, HEG1, PTPRU, EMC1, SSX2IP, KREMEN2, AKAP1, NRG4, FSD1L, AGPAT3, ADD1, RP1, IDE, C10orf95, CPLX4, RCVRN, MTFR1, TDRD7, ZNF875, WDTC1, GUCA1B, PRPH2, HS3ST3B1, PLAGL2, TEX261, LZTS1, FBXO22, WLS, PCDH15, FAIM, ELOVL4, PSD, PDE4DIP, TP53BP2, MCUR1, LIMA1, RS1, TLCD5, RASSF2

Column: supp_gkw486_nar-00602-z-2016-File019.xlsx-Guilty_by_association_retnet_AN-ENSEMBL
Caption: SUPPLEMENTARY DATA
Genes (445): ARFGEF1, DGKD, PPP3R1, ZNF432, DYNC2H1, CROT, ILF3, MTNAP1, FYCO1, CDR2, XIAP, PHF12, SLC4A7, SIK2, TRAK1, CRB2, RALGPS2, SLC1A2, UBE2QL1, PCMTD2, IQGAP2, TADA2B, POU2F1, MYO3B, TBC1D32, STARD7, SPTBN5, ZNF639, CSTF1, CCDC191, MACF1, PDZD2, IGSF9, CASP2, PPP2R5E, THOC2, ARHGAP26, THBS4, ADD1, NEDD4, SH2D4A, ARID3B, GON4L, CFAP65, SLC16A6, DSP, TMEM231, MPP4, CLEC16A, LRRC57, POLR3B, PPARGC1B, CAMSAP1, HS3ST3B1, EXOC8, LMOD1, FAM171A2, DHX16, PAIP2B, DNMBP, REEP6, KCNB1, EFHC1, TLK2, TMEM107, PSIP1, TJP2, MARCHF1, MYNN, GNGT1, TMEM86A, PPEF2, YOD1, AGBL5, ADAM19, USP10, BBOF1, LZTS3, PEX14, NOL4L, MBD1, CSKMT, ABHD17C, AMMECR1, ANKRD42, DNAH9, MTMR7, TPD52, ZNF687, KHSRP, MCUR1, USP2, BTD, ARL3, EZH1, MAN2A2, PHLPP2, ABCG1, LENG8, TCTN1, SGIP1, LBHD1, TECPR2, SEMA3A, RABL2B, ORC3, HEG1, EPB41, KLHL18, CACNB2, RCVRN, TAOK3, EXOSC10, RSBN1L, PPIL6, MEF2D, XPC, OSBP2, PTPN13, MADD, CASZ1, WDR62, SRRM4, IFT70B, CEP89, PARP1, DUSP10, WLS, SLC6A6, MAP4K1, AKAP1, AP1B1, IFT22, NCSTN, SHROOM3, SCAMP5, CTBS, GLB1L2, GSKIP, DIMT1, CCDC146, SLC2A11, PITPNM1, CYTH1, ARHGAP39, SRL, CPT1A, TPM1, ZNF883, CCDC180, RCBTB1, RASGRF2, NOP9, SMURF2, SH3TC2, BACE1, SPATA6, CNKSR2, KRI1, MTFR1, RIC8B, GBF1, PIP4K2C, RIMS2, XYLT1, HNRNPF, WDR76, KCTD7, C10orf95, CEP104, ATP11B, LETM1, CABLES1, MAB21L1, CPE, KCNJ14, RHOT2, ADIPOR1, PLAGL2, TRIM3, ASB8, VOPP1, HS6ST1, SYNE2, FAM222A, EPB41L2, POLR2A, SLC40A1, CASQ1, BCL2L11, GNB1, SAMD7, VPS36, DRC3, PARD6B, DVL3, LRRC39, KATNIP, PLS1, PPM1B, ASXL1, VEZF1, KIAA1614, WDTC1, MACROH2A1, DDB1, MDC1, GATAD2A, LZTS1, C2CD2L, CEP85, ZNF763, POFUT2, SLC17A7, HMGN1, HSPA4, FBXO22, ZBTB34, MSH2, PDC, AP1G1, DDX19A, OLFML2A, HNRNPUL1, CAMK1D, COG1, MEIS1, MAP2, RRP1B, FABP12, ZNF30, AGPAT3, NRG4, SAXO6, KCTD15, TOP2B, TRMT13, FAM185A, ERCC1, TFPI2, MEF2C, CEP78, FAIM, PLEKHB1, CADM1, RNF150, BRD4, QRICH1, ZBTB24, CHD7, MAPDA, CFAP46, TDRD7, DCAF8, DIAPH1, CFAP91, TMEM108, AFF1, HCN1, PTPRU, FRYL, DNAH7, SV2B, DZIP1L, FSD1L, SEMA7A, GNG12, NR2C2, NAA25, CUEDC1, INSM2, KIF9, PABPC4, ELOVL2, CTBP2, UBE2Q2, RMC1, GTPBP2, DFFB, IGDCC4, ADCY1, CEP95, CFAP69, DDC, DPYSL3, HPS4, NSD2, EPS8, PASK, MLF1, DNALI1, YBX1, KDM5B, TLCD5, EGFLAM, VIPR1, ZBED3, NT5E, PIH1D2, IQCE, WDR90, MEGF9, FNTA, NPTX1, FHOD3, CLUL1, IRAK1BP1, TOB2, ZNF19, GPR160, RREB1, ERVW-1, GTF3C1, PDE4DIP, LRRC34, BEND7, DSCAML1, PLEKHF2, UBN1, STARD9, SLC44A1, IDE, KIFC3, ZNF844, DISC1, STK33, KIF3B, GTPBP1, VRK3, INTU, ZGRF1, ZNF491, CITED2, FASTKD5, SULT1B1, MTA2, PTH2R, WDR20, PCNA, ATP8A1, PSD, LGALSL, PPP2R2B, RNF170, MFGE8, ABCG4, IFT57, ZDHHC2, ELFN1, MAOA, MEIS2, DNAAF4, ARIH2, PPIP5K1, NDUFA10, PAQR4, VPS37A, RASSF2, SLC25A24, R3HCC1, PCBD2, HYDIN, RBM5, HEYL, SLC26A2, PFAS, CLASP1, MLXIP, NME9, JAM3, GORASP2, PBLD, CRIM1, KBTBD11, GRK1, SPDYE2, SMC4, TRMT44, SSX2IP, ME2, STIM2, TEX261, TRIM41, KREMEN2, EXOC6, ZDHHC5, LIMA1, ICMT, CFAP221, CLIC4, ETFBKMT, FRMD4B, ANKRD18A, YPEL2, IFT172, PODXL, CFAP263, IFT81, KANSL3, PPARA, ZNF396, CADM2, NTM, AKAP9, PIWIL1, LBH, SHROOM2, LAPTM4B, TP53BP2, ESRRB, CALCOCO2, ANO2, ZNF326, PFKFB2, SCAPER, ZBTB12, GALNT2, TCF3, TTC13, LRIT2, USP15, WDR31, IGF2BP2, ANP32E, CDH12, ABHD17B, GRIPAP1, USP30, C4orf46, CDK20, TIGD2, CPLX4, SERF1B, SRPK1, MSI2, CATSPER2, CPT2, ZNF875, THSD7B, TMEM138, IKBKB, ACSL6, GPR137B, THRB, CEP112

Column: supp_gkw486_nar-00602-z-2016-File019.xlsx-Guilty_by_association_retnet_AN-HGNC
Caption: SUPPLEMENTARY DATA
Genes (446): CFAP46, NEDD4, CFAP69, SPATA6, NBPF9, CLEC16A, ZBED3, PHF12, EPB41L2, TMEM138, EFHC1, MLXIP, CEP78, CNKSR2, NME9, DIAPH1, BTD, PPP2R2B, SLC4A7, GORASP2, WDR90, MTFR1, ELFN1, DFFB, MEGF9, KCTD15, ZNF875, EXOSC10, PARP1, DNAAF4, KCNB1, SEMA7A, C10orf95, AGPAT3, RABL2B, CADM1, CSTF1, FRYL, MSH2, CYTH1, PCMTD2, ARHGAP42, SLC1A2, ICMT, DSCAML1, PCNA, INTU, HCN1, TOP2B, RCBTB1, ORC3, CITED2, TPD52, SMC4, FAM222A, NRG4, CASP2, EGFLAM, ZNF326, POLR2A, SPTBN5, ZNF687, RBM5, DISC1, SLC6A6, HS3ST3B1, TBC1D32, DNAH7, SCAMP5, SGIP1, MEF2D, TRMT44, DPYSL3, R3HCC1, KDM5B, PSD, BACE1, ADD1, KBTBD11, ABHD17B, IGF2BP2, ASXL1, C4orf46, FAIM, GRIPAP1, NTM, ETFBKMT, PLEKHF2, SULT1B1, IFT172, LGALSL, RASGRF2, LETM1, BCL2L11, FSD1L, KRI1, HYDIN, AP1B1, AP1G1, RRP1B, RREB1, DRC3, GON4L, CAMSAP1, TPM1, HNRNPF, TEX261, GATAD2A, TMEM86A, STARD9, TDRD7, MLF1, CDK20, DGKD, SYNE2, NDUFA10, PIH1D2, ARID3B, CCDC180, MTA2, RNF150, CEP95, GNGT1, MAOA, PTPN13, ADAM19, FHOD3, MTNAP1, HNRNPUL1, ELOVL2, CEP85, ZNF396, RASSF2, FBXO22, MEF2C, MYO3B, IQCE, PHLPP2, PAQR4, CLUL1, ZDHHC5, CPT2, LZTS1, POLR3B, PPIP5K1, PTH2R, LRIT2, PASK, PABPC4, STK33, CCDC191, MACROH2A1, DDX19A, PEX14, TOB2, ANKRD18A, DHX16, ZNF491, PPP3R1, NAA25, GNG12, SAMD7, EXOC8, TFPI2, SRRM4, IGSF9, ME2, ERVW-1, MDC1, DNMBP, SIK2, ZGRF1, DDC, KCTD7, NBPF10, TMEM108, ZNF19, EXOC6, ZNF844, ZNF30, GSKIP, NPTX1, IQGAP2, GLB1L2, SLC17A7, LRRC34, JAM3, LRRC39, RNF170, STARD7, RCVRN, ABCG1, SHROOM3, ARHGAP39, YOD1, CASZ1, NR2C2, UBN1, DNAH9, CEP104, AFF1, SLC2A11, IFT81, KCNJ14, PSIP1, DVL3, CSKMT, CCDC146, MAN2A2, SH2D4A, TMEM231, MAP4K1, PTPRU, BBOF1, TCF3, TTC13, ATP11B, DUSP10, ARFGEF1, THSD7B, THBS4, CEP112, FAM185A, KANSL3, FYCO1, TRAK1, HMGN1, PFAS, ABHD17C, MFGE8, UBE2Q2, FRMD4B, PPARGC1B, TIGD2, LAPTM4B, MEIS2, PPARA, CALCOCO2, EZH1, SYNE3, RIC8B, ASB8, NCSTN, KIF9, SAXO6, TMEM107, RIMS2, C2CD2L, VIPR1, NOL4L, PPP2R5E, XIAP, GPR160, DDB1, LMOD1, HS6ST1, POFUT2, DNALI1, LBH, LENG8, KIFC3, SRL, GTPBP2, ERCC1, ILF3, RMC1, TRIM3, SLC44A1, PIP4K2C, ZBTB12, WDTC1, ZNF639, XPC, USP30, MSI2, SLC26A2, SSX2IP, MPP4, NT5E, CLASP1, BRD4, CFAP65, LIMA1, WDR62, RHOT2, ABCG4, TAOK3, GBF1, PITPNM1, UBE2QL1, KREMEN2, PPIL6, CRIM1, INSM2, VEZF1, ZBTB34, GTPBP1, VPS36, STIM2, KHSRP, SMURF2, HEG1, PLAGL2, USP2, ARHGAP26, IFT57, AMMECR1, CTBS, ARL3, IDE, CAMK1D, MYNN, TP53BP2, USP15, IFT22, CPLX4, GPR137B, DZIP1L, TCTN1, KLHL18, WDR31, RALGPS2, IKBKB, USP10, SV2B, TRIM41, ZNF432, DCAF8, CASQ1, NSD2, ESRRB, ARIH2, HEYL, ADIPOR1, PARD6B, KATNIP, CRB2, ATP8A1, ADCY1, ANP32E, GALNT2, FAM171A2, SPDYE2, WDR20, TLCD5, CTBP2, FNTA, CPT1A, ZDHHC2, ACSL6, PPEF2, CFAP263, WDR76, AKAP1, IGDCC4, EPB41, PCBD2, PDZD2, YPEL2, VRK3, SCAPER, CDH12, MAPDA, TADA2B, SERF1B, POU2F1, YBX1, SLC40A1, ZNF763, MBD1, VOPP1, SH3TC2, LRRC57, SLC25A24, XYLT1, KIAA1614, HSPA4, MARCHF1, ANO2, PIWIL1, VPS37A, CEP89, REEP6, CLIC4, CFAP91, PBLD, HPS4, PFKFB2, WLS, ZNF883, GNB1, DSP, CHD7, QRICH1, SEC22B, SLC16A6, BEND7, SEMA3A, CUEDC1, DYNC2H1, KIF3B, TLK2, SRPK1, RSBN1L, TRMT13, CATSPER2, CADM2, IRAK1BP1, LZTS3, EPS8, PLS1, CABLES1, MAB21L1, MEIS1, MADD, MCUR1, AKAP9, PAIP2B, SHROOM2, OLFML2A, MACF1, TECPR2, THRB, ZBTB24, PDC, GTF3C1, FABP12, COG1, NOP9, FASTKD5, DIMT1, CPE, PDE4DIP, MAP2, PLEKHB1, TJP2, THOC2, PPM1B, MTMR7, ANKRD42, CACNB2, OSBP2, CDR2, CROT, AGBL5, PODXL

Column: supp_gkw486_nar-00602-z-2016-File019.xlsx-Sheet1-MARCH1; supp_gkw486_nar-00602-z-2016-File019.xlsx-Sheet2-MARCH1; supp_gkw486_nar-00602-z-2016-File019.xlsx-Sheet3-MARCH1
Caption: SUPPLEMENTARY DATA
Genes (460): FRYL, WDR20, INTU, CFAP91, GALNT2, SRRM4, SMC4, TRIM41, DGKD, CACNB2, MEGF9, PIWIL1, GNG12, GON4L, SEMA7A, FBXO22, ANKRD42, LRRC57, AFF1, SSX2IP, DCAF8, SHROOM2, POU2F1, CEP85, ADD1, RP1L1, CASP2, TOP2B, ZNF396, PCMTD2, DUSP10, TRMT44, MFGE8, AIPL1, RCVRN, RBP3, EYS, NRG4, EPB41, FNTA, PARD6B, PPP2R5E, XPC, THSD7B, NPHP4, CSTF1, ZNF326, BBOF1, ZDHHC2, ZNF19, TRAK1, PIP4K2C, SULT1B1, RS1, IFT172, SGIP1, ZNF491, FRMD4B, CEP112, ANO2, KIFC3, NAA25, CADM2, STK33, PFKFB2, TCTN1, GUCA1B, VPS37A, PRPF8, VPS36, SLC25A24, MAK, SAXO6, KCNV2, KIF9, EPS8, PLEKHF2, PFAS, GNAT1, CEP78, ZBTB24, ASXL1, WDR90, CASQ1, CFAP46, AMMECR1, CEP104, IDE, ZGRF1, DPYSL3, CRIM1, MEIS2, MYNN, ARFGEF1, ACSL6, SLC26A2, AKAP9, PPARGC1B, HS3ST3B1, RMC1, ERCC1, DVL3, GPR137B, CTBP2, IMPDH1, RHO, ADCY1, RNF170, GTPBP2, PABPC4, BEND7, PPIP5K1, ANP32E, PDC, HEYL, PIH1D2, AGBL5, QRICH1, EMC1, RCBTB1, MTFR1, USP15, TPM1, CCDC191, STARD7, RDH12, TRIM3, SCAPER, EXOC8, MAB21L1, TTLL5, SAMD7, NBPF9, CDK20, ILF3, TPD52, CLIC4, ARL3, TLK2, MADD, LIMA1, BRD4, CAMK1D, BACE1, COG1, ZNF30, CC2D2A, KIAA1549, PARP1, PBLD, NPTX1, WDR76, MEIS1, IQCE, DNAH9, DSCAML1, AP1G1, ARHGAP42, SLC1A2, WLS, PAIP2B, KIAA1614, EXOC6, MCUR1, SIK2, POLR3B, NR2C2, CHD7, ARIH2, TMEM138, RPGRIP1, EPB41L2, PCDH15, YBX1, DIAPH1, MLXIP, RNF150, VIPR1, YOD1, DNMBP, ELOVL4, CFAP263, CADM1, IGSF9, MEF2C, MSH2, TP53BP2, ASB8, CACNA2D4, KDM5B, SPDYE2, DNAH7, MTNAP1, IKBKB, CYTH1, CITED2, KRI1, GNB1, XYLT1, UBE2Q2, CPE, CASZ1, HNRNPUL1, PLEKHB1, DHDDS, TMEM231, IRAK1BP1, PCBD2, CERKL, PSIP1, DDC, AP1B1, C10orf95, ABHD17B, SLC4A7, CDH12, TMEM237, HPS4, MLF1, RIC8B, NDUFA10, OSBP2, DDB1, LAPTM4B, TTC13, ZNF875, ADIPOR1, HNRNPF, ZDHHC5, PTPRU, FAM161A, SMURF2, YPEL2, ANKRD18A, SLC24A1, CPT2, C2CD2L, EZH1, RPGR, MYO3B, SEMA3A, ATP8A1, PCNA, CCDC146, GNGT1, IFT81, GUCA1A, ARID3B, NEDD4, PDE6C, VEZF1, LMOD1, TECPR2, GLB1L2, NOL4L, MEF2D, CTBS, IMPG1, KLHL18, STIM2, TRMT13, PSD, ATP11B, LRRC34, TOB2, TDRD7, IGDCC4, MTMR7, XIAP, FAIM, TMEM108, TCF3, ORC3, TADA2B, NRL, MDC1, EXOSC10, FAM222A, GRIPAP1, CDHR1, DNALI1, UNC119, MPP4, LETM1, CLEC16A, BTD, GPR160, PTH2R, PAQR4, DHX16, DSP, DZIP1L, THRB, GSKIP, CALCOCO2, SHROOM3, MACF1, USP2, DRC3, FAM185A, CFAP65, POLR2A, SLC44A1, CRB2, ZNF687, PASK, NSD2, MAP2, UBN1, RIMS2, JAM3, KREMEN2, IFT22, WDR31, RREB1, TMEM86A, RABL2B, KCTD15, KBTBD11, RSBN1L, ADAM19, AKAP1, EFHC1, TJP2, ZNF639, CABP4, WDR62, NR2E3, CLASP1, PHLPP2, FAM171A2, CABLES1, WDTC1, SLC40A1, SH2D4A, PLS1, CFAP69, GATAD2A, CUEDC1, MBD1, ZBED3, BBS12, FHOD3, NOP9, ELOVL2, TEX261, MTA2, OTX2, RBM5, PPEF2, IQGAP2, HSPA4, CROT, PTPN13, BBS5, DDX19A, TFPI2, SPTBN5, CATSPER2, ABCG4, THOC2, HCN1, GTF3C1, LRRC39, MACROH2A1, NT5E, GTPBP1, SEC22B, ABHD17C, KANSL3, KCNB1, HEG1, CPLX4, TLCD5, NME9, GBF1, R3HCC1, MSI2, ICMT, STARD9, KHSRP, ARHGAP39, GORASP2, KATNIP, CPT1A, DISC1, RRP1B, ARHGAP26, ZBTB34, PDZD2, PLAGL2, FYCO1, PITPNM1, ESRRB, CLUL1, TMEM107, PCARE, DYNC2H1, SPATA6, MAPDA, AGPAT3, USP30, SYNE2, CNKSR2, SNRNP200, SLC2A11, SRPK1, SLC6A6, PITPNM3, PDE6A, LZTS3, DIMT1, SLC17A7, CAMSAP1, IFT57, NCSTN, POFUT2, SLC16A6, LZTS1, NBPF10, BCL2L11, RP1, DFFB, CEP89, HYDIN, PDE4DIP, MAN2A2, ABCG1, ETFBKMT, SV2B, C4orf46, IMPG2, PPM1B, PDE6B, PPP2R2B, NPHP1, RASGRF2, PROM1, VRK3, HS6ST1, ME2, BBS9, PPARA, FSD1L, SH3TC2, REEP6, BBS4, PODXL, PHF12, USP10, RALGPS2, RASSF2, TBC1D32, CDR2, KIF3B, RHOT2, TIGD2, LGALSL, TAOK3, PRPH2

Column: gkw486.nxml--Gene
Caption: to assess the function or tissue-specific expression of a gene via a guilty-by-association approach (**2**)  Candidate photoreceptor genes (CPGs) resulting from the guilty-by-association analysis of the gene co-expression networkDPYSL3C2orf71CPLX4GSKIPANO2*WLSGPR160PAIP2BTMEM136AGPAT3PAQR4*LMOD1MEF2CLAPTM4B*
Genes (11): PAIP2B, CPLX4, MEF2C, GPR160, GSKIP, PCARE, DPYSL3, AGPAT3, TLCD5, LMOD1, WLS
